Source: Rummagene, which extracts columns of genes from supplementary tables. Genes are given as human symbols even where the study used another organism, and not in the table's order.

Genes (1676): SMU1 GNA13 PINX1 RALA TINF2 LCP1 UQCRB PSMC1 NOP10 DRG1 CDK7 PRC1 SF3A3 LMNB1 UBE2I RBM34 GEMIN2 SRP68 UTP18 PLEC DDX49 SYNCRIP RECQL5 NCLN PQBP1 BRIX1 MOGS GNB2 NUSAP1 DNAJC13 TAF15 ALYREF GLIPR2 CSNK2A2 ANAPC1 POLR2L RPL36 UHRF1 SEC13 TERF2IP EEF1A1 ZNF329 RPL17 PPIB LIMA1 CDCA5 CBX3 CNOT1 SMC5 TFIP11 CDC16 MT-ATP8 TAF9 SMARCA2 USP36 PSMD12 EIF3E PRPF38A TP53 CSNK2A1 SPATA22 MYO1E KPNB1 NEIL1 EIF5B NUMA1 AP2M1 MTX1 NDUFB5 RPS11 PRR11 STOML2 RBBP7 PSME3 ARMC10 SF3A2 RPP30 BSG ORC1 CCT7 DYNC1H1 RMDN3 ANAPC4 WDR5 MBD1 RPLP2 NDUFS3 INTS11 SMARCC1 ARB2A DNTTIP2 AVIL EIF3L ERCC3 OSTC TAF7 FYN STAG2 NAA40 MYL6 DARS1 PLEKHO1 EWSR1 SARNP SF3B6 SLTM TUBA1B PAXBP1 INTS2 TDP1 CDC73 ARF1 CNBP ILF3 SSBP1 CWC22 LAMTOR3 DNMT3A GTF2H3 RFC2 COX6B1 EEF1B2 TRRAP XRCC5 EIF3B RPS4X DCAF13 AURKB CDK2 NUDT21 CSNK1A1 COIL SFSWAP IKZF1 MAGT1 PGAM1 AIMP1 HSPD1 INTS12 CBX8 U2SURP ZNF638 FKBP4 RPS27A YTHDF2 AIFM1 FANCD2 KIN KRAS CNOT9 CCDC137 RPL37A CD36 TPR PCM1 SLC2A1 CSTF3 ZC3H13 DNAJA2 DNAJC17 MYO5A XRCC1 KIF4A SPAG5 TBL1XR1 PSMD3 NSUN5 STRBP RPS13 ACTL6A PARN ATP5F1A LBR ANXA6 KIF2C BCL7C H2AZ2 DHX9 H3C2 RAB2A RP2 WDR75 ESCO2 CHD4 UQCRQ PRIM2 NUP210 SLC25A3 SLC25A4 BAK1 ATP8B4 HMG20A ZC3H14 RRP15 QKI NR2C2 TUBB CWC27 PDS5A LIG1 MAVS TUBA1A CPSF6 HSPA8 RAD21 NSMCE2 SAP30BP ZNF280C NUP50 NSMCE3 KIF2A DHX36 RPL35A SPEN ZNF48 PARP2 RPN1 PSMC6 BRD3 KDM1B CDC27 ZFP82 SIN3B ING5 CCNA2 THOC3 PSMD6 ZC3H15 LONP1 NDC1 GPRIN3 POLR2D RPS28 AK2 NUCKS1 KATNAL2 HNRNPC UBTF CCT4 ATP5PD CTCF MCM3 TAF1 PSMD2 ZBTB7A SFPQ RBMX2 REXO4 PAF1 NUCLEOLIN RP1 RPS20 SCAMP2 PLGRKT RBPJ YTHDF1 DSTN MTDH SART1 HMMR HDGF POP1 DLD RPL7L1 MAPRE2 CDK11B NSD2 EIF2S2 NOL7 RBM10 BDP1 RAB5C PSMA5 TAF4 SNRPE DAD1 MYO6 DDX52 POLA1 MLLT10 SPTY2D1 NOP2 YBX3 HNRNPM TMPO SDHA ACO2 POP5 CXXC1 NABP1 CBX4 VRK1 INO80B WDR43 EMC8 PHGDH BRCA1 WBP4 HMGXB4 RRP1 SNRPB CDK1 TASOR2 SUDS3 CDC42BPB ZMYND8 UBAP2L SNRPG RPL23 WDR12 MLEC UBN2 SLX9 DSN1 NGDN ORC5 RPL27A ILF2 EFTUD2 CHERP MT-CO1 HCFC1 PTBP1 ATAD2 THOC1 PCBP2 CSK ARID4A HEATR1 UTP6 RCC2 NOP56 NKAPL INO80C FIP1L1 ALKBH5 H1-3 SRRM1 MBD3 KHDRBS1 DHX15 MSH6 DIDO1 CSNK1D BRD7 ZNF326 KPNA3 HSPA1L SHMT2 CHD2 FAM120A PHIP DNAJC11 HP1BP3 NKRF MACROH2A1 SERBP1 NUP43 FUS RHOA SLC25A13 CDC40 NFYC DDX18 RAD50 SLC3A2 RAB14 HNRNPA0 USF2 PLK1 PSPC1 DNAJC7 BRD4 LSM6 MTA3 TUBB4B KDM2A TRIP12 ZBTB11 POLE FOXR1 MSH3 ATP6V1A TOP1 CYBB NOLC1 BUD31 ZNF592 FKBP3 MIS18A DDX10 SPACA1 RFTN1 RRP7A SNRPD2 RPL21 RBM8A PDCD6 MYO1D ACTBL2 HDGFL2 CENPC NOL8 DDOST NOC3L STIP1 RNPS1 RPS10 RPP40 TFEB OCIAD1 TCOF1 NSUN2 YWHAB BMS1 M6PR RRBP1 DNAJA1 ATP5PO BAG2 NSA2 PHB2 INCENP RPL8 RAC2 CDK9 RPS25 EIF1AX SEH1L FANCI SRSF5 EEF2 CDC42 AKAP9 RFC4 MCM2 CRNKL1 DDX46 INTS6 SMC2 RACK1 POLR1F PPP1CA PIK3R4 RPRD1B EEF1D BANF1 RIOX2 RPL14 RPS15A RBM17 INTS9 LCT TAF2 ARID1B CWC15 EIF3M RFC1 NOP14 PPWD1 ETF1 COX4I1 LSM7 BRD1 SPTBN1 CCT8 GPKOW PPIA CPSF3 RPL15 HNRNPF CDCA8 RPLP1 ELF1 GDI2 ZFX PSMD14 AGK ICE1 RBM28 HNRNPH1 CCDC86 SP140 AIMP2 SRSF10 URB1 SIN3A MORC3 SNRPA CDC23 RPP25L SRBD1 GOT2 ZNF865 PRMT1 XRCC6 KDELR2 PDIA6 MICAL2 ERLIN1 NOP53 LETM1 ZFP91 RPL19 EPRS1 MRPS15 RPS15 MYO1G RBMXL1 NMT1 GMPS RAD23B HMGB1 PGAM5 UTP15 CDYL PLRG1 PDHA1 PCID2 RPL22 TOR1AIP1 BRPF1 IK G3BP2 CENPH WDR55 STAU2 RPL3 ANAPC7 CNOT7 EXOSC7 GTF2B INTS4 DDX51 IQGAP1 POLD2 RUNX1 UTP25 GMFB SKIC8 NOL10 POGZ PRKCB SURF6 CEBPZ ABCF2 FYTTD1 SP3 STAG1 YWHAE RPL32 ATP6V1E1 EXOSC2 MBTD1 RPL13A RCOR1 ACTR2 CBX2 ZBTB14 CYB5R3 H1-2 YWHAH CPSF1 PPIL2 GTF2H1 POLR2H TMOD3 PARP1 ADAR LRRC59 DOCK8 API5 PAX5 MS4A1 LIG3 CHD1 PPAN FXR1 FARSA PRKACB RPL7A CHD3 RUVBL2 UQCRC2 RBM5 SENP7 PWP1 TPM3 ELMO1 MBNL1 MTHFD1 RBBP4 YTHDC1 TOX4 CTR9 ARPC5 KIF5B WDR89 RFX1 DDX1 ABCF1 EIF3C THOC6 CENPI XAB2 SLF2 DDX27 TCF20 RCL1 PAG1 CCDC47 CPNE3 RUVBL1 WDR76 STRN GATAD2A DDX39A BAZ2A EXOSC5 CHD7 PSMC4 NBN DAXX NVL BRD2 UIMC1 SRFBP1 VARS1 RANBP1 KRR1 RPL7 USP7 MRGBP GTF2I GLYR1 NFKB1 KRTCAP2 RAB6B PHF3 NUP155 LAMTOR1 DHX16 NSL1 SRSF11 NUP93 IMP4 HDLBP RANGAP1 SCAF11 DDX24 RBM22 EMC2 PNO1 HK2 CHAF1A RPL18 YME1L1 HELZ2 CTBP1 WDR36 MYH14 PABPC1 ACTB DNAJC8 FEN1 VDAC1 RBBP5 PTBP2 DDX50 RPRD1A ANP32B PRDX4 ZC3H18 INTS13 RPF2 RTCB INTS14 PNKP ITPR3 PHF6 NDUFS1 CCT2 TRIM28 IWS1 RBM42 SRSF4 SPIN1 CANX NUP85 IKZF3 ARHGAP11A EIF4A1 HCLS1 HSD17B10 LEO1 DDX56 RPL10 DHX38 KNOP1 CSRP1 EP400 HNRNPL AAAS TOP2A CDC5L ACAT1 AP2A1 SF3B3 H1-5 NDUFS5 PWP2 MYBBP1A PPP1R12A ZNF143 ABLIM1 G3BP1 DHX8 WDR1 ZSCAN21 CALM1 ZNF319 PSMA3 LMO7 ATP5F1D PRPF40A LSM5 RAB35 EIF5A NARS1 DDB1 SRP14 HSPA14 CPSF7 ISY1 WDR46 SUV39H1 MCRS1 LUC7L2 RPS3A REST FBLL1 RRAS2 ZMAT3 CCNB1 SGF29 PPP1CB RSBN1L PSMB7 RPL28 KARS1 AP2B1 RPS21 TWF1 NUP160 CHAF1B PRPF31 ZNF22 TSLIG3A HNRNPU POLR1B MAP4K1 MT-CO2 WTAP RASSF5 MCM4 BCL2L1 RSL1D1 EIF3I CHMP4B YWHAZ PSMA4 NDUFB4 SF3B5 ZNF771 TRMT2A EIF6 TOPBP1 SF3A1 FTSJ3 DMAP1 SNRPF COX5A BAZ1B PRDM2 EDC4 METAP1 ATP6V1H MTF2 EMG1 PURA NCAPH2 RPS8 DDX54 TNNT2 BOD1L1 DOCK2 LARS1 SUMO1 LSM4 TPM1 NOM1 ALDH18A1 HELLS TPX2 BRI3BP TMEM214 NXF1 FARSB MTARC2 RNF213 SNRPA1 TBL3 RPA2 POLR1D CALR ENO1 ANP32E FLOT1 MDC1 PPIG ZCCHC7 EIF3F TBL2 SMC1B PHF2 RIOX1 HSP90AA1 FCF1 VCP EXOSC3 NCAPG2 NCOA5 TAF6 RNF2 EXOSC10 TAP2 MDH2 FBXW11 TKT LSM14A OGT HADHA ASH2L PCLAF RPL10A SPCS2 ELOB SMARCE1 ATAD5 PPIL3 LSP1 NAT10 IRF8 MYEF2 BUD13 ZCRB1 SS18 CREB1 EIF3H HADHB NFYB RPL23A HNRNPA3 RPL31 MAK16 CPM SF3B2 RBM27 MORF4L1 PRPF19 NCBP1 INO80 BCLAF1 DDX47 SCAF8 PRPF3 GNAS ACTR3 GHITM XPC NOP58 RPL35 HNRNPH3 PRPF8 CHTOP BAX ING3 RPS24 ARPC4 UBL5 DDX31 ATXN2L DLST PHF5A RBM39 APEX1 RBM25 SCAF4 NDUFA8 NELFCD RBM14 C1orf35 EIF4G1 PSMA6 SMC1A SURF1 CENPV PURB CSTF1 CTSZ MTX2 TOP2B ERH TERF2 POLR2C CCDC12 DDX21 CAPZA2 ITPR2 RASAL3 SUPT5H NAA10 HCFC2 STT3A CUL4B UCHL5 DHX30 RBM7 MGA PCNA UTP23 RFC3 DKC1 ITIH2 RPF1 CFAP20 BICRA H2AX TEX10 MCM6 SMARCC2 PUF60 ATF7 VAPB RBM26 SERINC3 UQCR10 HMGB2 SNW1 GTF3C1 ATRX KIFC1 DHRS7B UQCRC1 RPS17 CUX1 NUP88 ARPC1A NOC2L PABPN1 ZNF512 PARL YEATS4 TRMT1L GEMIN4 KPNA2 EZR NDUFA9 SQSTM1 PPHLN1 MAGOH DHX29 PPP1R8 THOC5 RPL5 NLE1 RPRD2 NELFA H2AC20 HACD3 CENPA NUFIP2 SNIP1 TCERG1 KMT2B VRK3 TSR1 TOMM22 FUBP3 IRF2BP1 SWAP70 HNRNPA1 WBP11 TUBA4A CELF1 AKAP8 SF1 ATP6V0A1 LSM3 PUM3 DDX55 NOP16 GTF3C4 CBLL1 LARP4 OSBPL8 GNL3 INTS1 SCAF1 GNB1 SPCS3 CLTC MYO1C FLNB EEF1G SRPK1 PRPF4 SREK1 GTPBP4 MYL12A RPL30 KAT8 OXA1L PEX14 KDM1A UPF1 SSR4 ACTN4 PRPF38B CBFB HNRNPA2B1 EHMT2 RPN2 INO80E RBBP6 MOB4 ATP6V1B2 SKP1 GRWD1 TRA2B PHF14 SSR1 SRSF2 EIF5 SP1 NFKBID GNG2 MORF4L2 CDC37 POLR1E ORC2 CABIN1 FAM111A ZNF451 ACTC1 KIF20B ATF1 FNBP4 FMR1 RPS16 SUGP1 TRIM56 APOOL CPSF4 POLR1A ANAPC2 PSMC2 RPS19 BCAS2 MTA1 CHAMP1 DDX42 CCT5 TRA2A HSPA4 TMCO1 CTDSPL2 EIF4E2 VDAC2 CKAP5 RAB7A MTA2 HNRNPH2 DIMT1 TERF1 POM121 CORO1C TARDBP INTS7 ELF2 SMARCD2 POLR2B CSNK1E PPIL1 SMC4 ANAPC5 DEK SMNDC1 RPS6 CCT3 NDUFV1 CLK1 NUP205 MEAF6 ATP2A2 COX5B HMGN5 MAZ PPP2R1B TFRC GTF3C3 IPO5 SUPT6H GART GRSF1 UTP3 HSP90AB1 KDM5A SNRPD1 ATP6V0D1 RPL34 ACAD9 PHC3 NUP107 NEDD8 KANSL2 CDCA2 EBNA1BP2 INTS5 WDR33 SLC25A5 RPS2 DERL1 PSMC5 NFRKB SSRP1 MSN IARS1 SF3B4 LLPH NUGGC ATP6V1G1 WDR3 FRG1 NONO CLINT1 YLPM1 ACTR8 RRP36 ATAD2B CTNNBL1 RPL13 PCDH15 BAZ1A GTF2H2 CBX5 LARP1 SRCAP SSB NIPBL TADA3 MCM7 SUMO2 PNN DLAT MIS12 IKZF5 YY1 RPL12 WIZ LACTB SAFB2 RPL18A SMARCD1 PHC2 PA2G4 USP39 MPHOSPH10 NFKB2 ARPC1B DNAJC9 RPS26 TAPBP TRAM1 NUP37 MAU2 EDC3 RPL9 ZNF787 HIRA NUP42 USP3 EIF4B HSPE1 GEMIN5 DDX5 SLC1A5 CCAR2 CCAR1 ATP6V1C1 KIF22 TMA16 ATAD1 CCT6A UTP20 PRCC RPP38 SGO2 FLII POLR2A BIRC5 PTPRC TCP1 SETD1A FLOT2 SLC7A1 ZNF687 EHMT1 CLIC4 NCBP2 ORC3 MOCS3 RPA1 EIF3K THYN1 VEZF1 ISG20L2 TOE1 DCP1A ELAVL1 SP100 RPL6 ARID1A DDX41 CSNK2B RANBP3 GNAI3 SNRPB2 RPL36A NELFB DAZAP1 SND1 SRSF3 MSI2 ZNF207 ZCCHC10 MTREX BOP1 SMARCB1 BZW1 TNPO1 NUP35 SDAD1 SNU13 CCNT1 NHP2 TOMM70 SRP72 TBP TIMM23 AP1B1 YWHAQ INTS10 NOL6 MDN1 FAM76B CCNK NOP9 NOL12 ZNF106 KIF20A EPB41L5 TIMM50 AQR PSMC3 INTS3 BUB3 DNMT1 CCNL1 GLE1 ACTR5 ABCD3 PDIA3 NIP7 PRRC2A EIF4H NPM3 NDUFB10 EXOSC1 MYCBP2 NUP133 PSIP1 RALY LYAR H4C1 SPTAN1 MTPAP H1-1 ARID2 CYBA VDAC3 PELP1 LRWD1 GTF3C5 ABT1 MRE11 WDR74 SAP30 OIP5 BRD9 STAU1 AP1G1 PSMA1 PRRC2C IMPDH2 CAPZA1 FIZ1 ADNP NDUFA10 NTHL1 DDX6 RBM3 LYN POLR1G RARS1 WDR82 UQCRFS1 CMSS1 MACF1 HNRNPK RAE1 CYC1 PMF1 THRAP3 KAT7 ZFR TCEA1 SRSF6 RAB11B VPS72 GAR1 PAK1IP1 NPM1 CUL1 KMT2A MBD2 SRRM2 HNRNPDL SRSF1 EXOSC8 SART3 PKM RIF1 SENP3 RBMX RRS1 KPNA1 ATP5PB YWHAG HSP90B1 RAP1A SLC25A20 GIGYF2 RPS19BP1 SLC25A12 ENTHD1 RAN CELF2 LSM8 NCAPD2 BMI1 SMCHD1 SGO1 RPS27 BCAP31 PPIH HSPH1 RPSA BLM SLU7 ZC3H4 SEC61A1 KRI1 ZNF148 SRSF7 POLR2J RBM19 REEP4 IDH3A CECR2 POLR2E EBF1 RBM45 PBRM1 PRP4K SFN ST14 RAD18 ALDOA SNRNP70 PABPC4 RPL4 TIAL1 SFXN1 PRKAR2A XPO1 NUP62 EIF2A POU2AF1 SUV39H2 DYNLL2 CENPF SNRPC SYF2 UTP4 RPL27 AATF NUP214 PPP1CC PPP2CA SRRT HSD17B12 ASF1A COX15 VAPA GTF2H4 SAMM50 RPL24 HNRNPR EED CSE1L UTP11 BPTF ZMYM4 METTL16 VTI1B SNRNP40 RPS12 EMC3 CAD NSD1 SMC3 DRAP1 NCAPD3 MEN1 SMPD4 EXOSC4 EIF3A PSMA7 BRD8 PTGES3 NOL11 NOMO1 CORO1B ZC3H8 PRPF6 SRSF9 PHB1 TASOR CORO1A HDAC1 MYH9 RAB10 SYMPK C1QBP DDX3Y NACA KRT76 DIS3 ARGLU1 ATP5MG CBX1 PHF10 MKI67 DPF2 CLP1 RPS3 CACYBP HSPA5 SAFB CASP8AP2 LRCH1 RPLP0 EIF3G CPSF2 IMP3 KAT6A RBM15 FKBP8 CMAS CACTIN H1-4 HNRNPUL1 LAS1L CSTF2 HNRNPAB MRTO4 PRIM1 LEMD3 POP4 NOC4L U2AF2 NSMCE4A TECR SLC25A11 SAP130 NRF1 PHF23 CGGBP1 CAPZB RRP1B PCBP1 SMC6 PSMD11 DHX33 MYH6 RRP8 HDAC2 GATAD2B IMMT MYO18A RAVER1 SNRPD3 ZCCHC8 FUBP1 SNAP23 RFX5 RPS14 NDUFV2 SON THOC2 POLR2G RRP9 ARPC2 FBL RPS27L RANBP2 SET RACGAP1 DHX37 CDKN2AIP POLD1 MTCH2 MRPL12 TAF8 YBX1 TRAF3IP3 TMEM209 PPIE WAPL ACIN1 CDYL2 ARPC5L RPL11 XRN2 LARP7 BYSL MAX MRPS2 KHSRP SMARCA4 PDS5B CLIC1 DDX23 NSMCE1 PHF8 SF3B1 DDX39B ORC4 RPS9 SMARCA5 STRAP EIF4A3 EXOSC9 RPS5 PGK1 ATP6V1D SYNGR2 VRK2 SP110 NUP153 RPL26 MCM5 GNL2 SEC11A HNRNPD TAF5 ZNF830 POLDIP3 RPS23 SLC25A1 KIF23 GAPDH PRDM10 ZC3H11A RRP12 PAXIP1 RCC1 POLR1C MATR3 EIF2S1 EXOSC6 LSM2 AKAP8L NCOR1 CD2BP2 RPL38 ZCCHC9 WDR18 RBM15B ATP6V0C SSU72 DDRGK1 ATP5F1C SNRNP200 CD48 TWF2 MRPL46 LDHA TOMM40 AHCTF1 BUD23 MECP2 IRF2 ZMAT2 ATP5F1B DDX17 URB2 TBL1X STUB1 PES1 TP53BP1 KANSL1 GET4 DEF6 NIFK RFC5 LRPPRC UTP14A PDCD11 GALK1 NDUFAF1 EZH2 NOL9 ESF1 HSPA9 THOC7 RAC1 PPP1R10 PDHB DDX3X NDUFS2 NUP98 BAZ2B PPP2R1A GPATCH4 KPNA4 HNRNPUL2 EIF3D CHCHD3 ACTR6 CFL1 CDCA7L CYB5B CDKN2A PTBP3 ARPC3 U2AF1 SEC62 SUZ12 LUC7L3 KTN1 GNAI2 GNL3L RSF1 KMT2D
Column: 41467_2024_51166_MOESM4_ESM.xlsx-Exp_2_Rev-Gene_ID

Genes (749): HACD3 UHRF1 ARPC3 MYO1D DDOST CMC2 FIZ1 CPSF7 CWC22 RRP15 EIF3E NSD2 LARP1 INTS9 PPP1CA PUF60 RPL14 KRR1 NFYC CELF1 VDAC1 CAPZB EDC4 RRP8 RCL1 HELLS RAD50 INTS5 SRRM2 LSM6 RBM5 RFX1 MYH9 SP3 REEP4 EIF3F SMC1A DDX47 AP2M1 DDX42 DDX27 SRSF5 SF3B1 LYAR XRN2 SYK RBPJ CDC73 NCOA5 XPC LMNB1 DDX49 HACD2 PHF20 POLR2A LSM3 NOMO1 HNRNPD U2AF1 CBX3 RRBP1 RSL24D1 CDC5L NOP58 PGAM5 PELP1 NOL12 MBNL1 MCM4 SRPK1 STRN3 WDR33 RPRD2 TBL3 SP110 PPIB NCBP2 NPM1 NPM3 RBM45 PCM1 CECR2 NUDT21 FCF1 CENPV HMGN2 PHC2 TRAF3IP3 RBM42 BAZ1B RBMX2 CTCF CPSF4 EEF1B2 DHX30 KNOP1 NUP37 SMC3 INTS12 NEIL1 ESCO2 TRIP12 TAF9 RBMX DDX3X SENP3 MCM5 RCC1 PRMT1 FUBP1 DDX55 MBD1 ZMYM4 KTN1 ILF2 SETD2 EMC8 SYMPK INO80 CHD5 SMU1 PTBP1 DKC1 SNRPD1 SRSF7 KAT8 RNPS1 VPS72 RBM14 TMA16 KDM2A EIF3B ORC2 RPP38 ARID2 CARF ZCRB1 MOB4 TWF2 MEN1 ZFR ATAD2 AURKB DDX10 KIN ACTB HADHB EIF3M SMNDC1 DIDO1 NCBP3 MYO1C DDX17 ATAD5 NSD1 ABCF1 SRSF6 RAB5C SMC5 NCBP1 G3BP1 CWC15 BAZ2A PSPC1 PPIH FUS SARNP STAU1 PABPN1 NUP50 TSR1 VAPA GAR1 ESRRA BUB3 TRA2A WDR74 SAFB2 DEK ATRX MNT PWP2 EZH2 RMP64 SP1 RPP30 SS18 GLYR1 FYTTD1 NOP56 RFC4 RIOX1 NUSAP1 AHCTF1 CIRBP SRSF4 ZNF22 NXF1 SUDS3 UTP4 NOL8 SMARCB1 SNRPD2 SMC6 MAZ MYEF2 TBL2 NOC2L U2AF2 SLTM GNAI3 SATB2 PLRG1 INTS11 PHF2 ADNP PHF14 MRTO4 SF3A1 NUP85 ARPC2 CDK2 EEF1A1 SKIC8 IMP3 NACA RAC1 PSIP1 CHD4 EIF3A ERCC3 TBL1X C1QBP RRAS2 HSPB8 RPN2 CLK1 SAFB IMP4 FMR1 NONO HNRNPC SPTBN1 STAG2 HDAC2 NOL7 IKZF1 NKAPL SNW1 MAK16 HNRNPU NGDN DDX51 RBM22 MCM6 GNL3 DDX56 ABCD3 KIF2A ERH XAB2 DHRS4 CUL4B CTBP1 LSP1 RBM8A KDM5A RTRAF CREB1 APEX1 THOC3 NUP98 WDR55 AP2A2 CDK9 INTS10 VAPB SAP18 PARP2 BUD13 PCBP1 NHP2 ZMAT2 CBX8 G3BP2 NOP9 RFC5 WDR1 BUD31 SF3B6 DDX50 RBM19 RBM4 RBM26 EHMT2 LRWD1 BRD7 RBM25 NOP53 DDX24 RALY IWS1 RBM7 CTR9 ASH2L WDR75 NVL THOC1 HNRNPF CSTF1 SGF29 PQBP1 CTSV SRSF9 UTP11 FBXW11 ITPR2 RTCB HNRNPL NMT1 KPNB1 NAT10 DHX33 MOCS3 CENPC ITPR3 SUZ12 TMOD3 SPIN1 NUP43 SLU7 CHAF1B CWC25 DCP1A RRP12 PCBP2 EIF3G UPF1 SIPA1 MTA2 WDR89 PDCD11 BRD2 SMC2 TAF5 RPA1 PCNA CDC16 CHTOP CHD1 ACTG1 GTPBP4 MAU2 RPF2 USF2 CHAF1A THOC6 CSNK2B KAT5 RFC1 RAD18 PPIE CCNK PPP2R1A AIMP2 PAX5 LAS1L AQR DHX9 LYN WDR3 LARP7 TERF1 PDS5A MTA1 PHF8 CCAR2 POLDIP3 PHF5A GPKOW DUS3L WIZ GHITM REXO4 ALYREF TOP1 TERF2 UCHL5 API5 LSM8 ANAPC5 UTP6 KMT2A PPWD1 NOC4L RAN MYO1E LACTB NFRKB POLR2G SPCS2 RRP1 CDK12 RAB35 TRIM28 ORC1 CPSF3 NAA40 VDAC3 PRPF3 DMAP1 NFYB RBM34 WBP11 MRGBP PPIL4 BLM GTF2I RBM17 EEFSEC PHIP CBLL1 NOP2 MYL6 DNMT1 HMGN5 SRRT HNRNPK HDAC1 POLR1E PTPRC RCC2 NEDD8 TOP2B ESF1 EIF3D NOL6 GRWD1 MRE11 GNL3L TEX10 MLEC RRP1B ILF3 MBD2 RACK1 CUL4A EIF3C ITIH2 DDX46 MED23 PBRM1 SF3B3 CUX1 CELF2 NIPBL PUM3 UTP25 HSPA9 LSM4 SUPT5H CCNL1 RGS11 HM13 CDC40 ORC4 CDC27 AVIL TOP2A POLR2D RAP1B ERCC2 DDX21 VRK1 DDX31 RASA3 SIN3A STRAP PRR12 SNRPA WDR5 MCRS1 NOP14 DHX8 SMC1B NOSIP MAP4 PHF10 CD36 RRP7A SSRP1 TRAM1 RPF1 KRI1 MCM3 IKZF3 CCAR1 RPN1 POLR1F LSM2 AATF MTA3 SYF2 ZNF24 CBX1 NOP16 CDCA2 GPRIN3 PWP1 SEC13 RCOR1 EBNA1BP2 MYO1G NUP42 ITGAM ABT1 SON RBP2 NUMA1 GNAI2 CROCC TRMT1L PDIA3 KIFC1 RFTN1 POLR3C PURB UTP23 SCAF8 VDAC2 NOL11 PCID2 DDX41 ORC5 SND1 FYN SRSF3 SF3B5 SIN3B THYN1 FRG1 MBD3 STRBP KDM1A NCLN TFEB WDR12 HNRNPM CBX2 RRP36 PNKP UQCRC2 THOC2 TBP NOLC1 SMC4 UBQLN2 FBLL1 BRD4 SENP7 EIF2A EEF1D CDCA5 PHF6 XRCC1 KMT2B MTDH AIMP1 PABPC1 LIMA1 MTREX MCM2 NOL9 TIAL1 BAG2 RBBP6 POLR2C RBM39 CPSF2 BCAS2 UBTF ISY1 UTP20 RBM3 MSH3 POLR1C TOX4 CWC27 EHMT1 DHX36 UTP15 THOC7 PRC1 MORC3 NFKB1 FXR1 AFF4 PURA CKAP5 DAXX NSUN5 STRN DOCK8 SAP30 PNO1 PPIG SRRM1 RFC2 INTS8 RRS1 RBM15 NOC3L PPP1CB THOC5 TRA2B SAMD1 MDC1 BUD23 CHD7 LBR MYH14 BOP1 RIOX2 NOL10 SNRPD3 DIS3 DDX1 PHF23 TOE1 MYO5A ABCF2 SUMO2 DDX52 PARP1 FOXR1 AP2B1 NSMCE3 SUPT6H PAF1 WDR43 WDR82 PHB1 RPA2 HCFC1 TRRAP ACTN4 ZC3H8 RBM28 PTBP2 DDX5 CSTF2 TCF20 ARPC4 PRPF31 MPHOSPH10 H2AZ2 CHERP ZNF48 MAGOHB RP1 NLE1 PA2G4 TPR NSA2 PPP1R3A UTP3 FLNB SFPQ RBM10 DDX54 BAZ1A CPSF1 RPS19BP1 RFC3 ZMAT3 RAD21 NIP7 ADAR WDR46 POLR2B SF3A3 U2SURP FEN1 STAG1 EMG1 UQCRC1 PTBP3 EIF3L SRBD1 FANCI SURF6 RBBP5 EED DHX15 DDB1 TPX2 PPIL1 PRPF19 NFKB2 PDS5B VRK3 RIF1 HMGA1 EIF3I ELAVL1 EEF1G RAB8A POLR1G INTS7 CDYL CBX5 SRSF1 CASZ1 SRSF2 CEBPZ SF3A2 WDR18 PINX1 EMC7 TRAPPC14 AZIN2 RBBP4 WDR76 LEO1 DDX18 UTP18 STT3A DHX29 SNIP1 KHSRP MATR3 CDC23 POP4 TECR DDX6 HELZ2 RBBP7 KIF22 NSUN2 MECP2 H2AX KAT7 EP400 COIL MTF2 POGZ PHB2 ERC2 SF3B4
Column: 41467_2024_51166_MOESM10_ESM.xlsx-Fig_1-Unnamed_1

Genes (780): NPM3 PHF6 SRSF9 DDOST SF3B3 G3BP1 DDX24 NSA2 NOP2 BZW1 MOB4 POLR1D CDC23 CWC15 NUP37 TOP1 WDR18 EIF3F TMOD3 RBM7 MECP2 RBMX2 LARP1 EBNA1BP2 LSM6 WBP11 SGO1 MTA3 VAPA RBBP6 ERC2 NFIC NGDN RGS11 TWF1 CKAP5 CUL4A EEF1B2 HMGN5 SGF29 BOP1 CMC2 TASOR TEFM IRF8 DDX49 ACTN4 ILF3 AAAS PRPF3 HSPB8 ORC3 POLR1F SNRPD1 HSPA9 LRCH1 LSM2 NOMO1 CMC1 TBL3 FYTTD1 DDX46 MCM2 PHF14 EIF3M FYN MYO1D PHF10 SF3A2 DHRS4 NSD1 PCGF1 CWC27 KDM1B HADHB SENP7 RAP1B VDAC1 SMU1 PRR12 NCBP1 RBM42 STT3A RRP15 EHMT1 NIP7 REEP4 U2AF2 KTN1 DOCK8 DDX27 BAZ1B RBM19 IMP3 TPR RFC4 NOP58 GNL3L UTP3 CXXC1 SLU7 CD36 MBD3 ESRRA RFC2 WDR33 RRP36 KAT7 RAD21 MYO1G PHF23 CUL4B SCAF8 ZCRB1 AP2A2 PCBP1 RPRD2 CDCA5 SAP18 DDX31 KIF2C RIF1 THYN1 MCRS1 EIF3D DDX50 BAZ1A NFKB1 SUPT6H MTF2 DKC1 SUZ12 TRIM28 DMAP1 NFRKB HNRNPL TAF9 NAT10 EMC3 ASH2L RAD50 MAP4 PTBP2 SIN3B BRPF1 LARP7 U2SURP NOL10 GHITM DDX51 FBLL1 RAB8A POGZ RAN UTP6 MCM7 SP110 SRRM2 FOXR1 C1QBP SUPT5H MYH9 NUP43 KIF22 HM13 PHB1 TECR TEX10 DDX6 RUNX1 NOC4L ORC2 CCAR1 UTP25 EMC7 KRR1 PNKP ZC3H8 HNRNPM NUP85 NEIL1 INTS5 SMC3 CHD2 SLTM DDB1 SRSF7 TRMT1L EED STAU2 WDR1 INTS12 UIMC1 DNMT1 DDX18 CTBP1 ACAD9 KIFC1 SPTBN1 TCEA1 GPRIN3 KIF2A TRA2A EIF3I SRPRB THOC5 NCLN CECR2 ARPC3 RP1 RCC2 HNRNPK RPA1 AP2B1 MTA2 RBM28 ERCC3 MTA1 SF3B4 ICAM2 SKIC8 PCNA MDC1 CBX1 NCOA5 PDS5B CSTF3 UTP15 RPN2 AIMP2 RBBP7 NOP53 STRN NOL11 PDS5A NOP56 CHD4 PELP1 ATAD5 TRRAP SAP30 RALA API5 SMC1A RPP30 PHF8 LYAR POLR1E PRMT1 NOL9 RAC1 BUD31 NFYC ERH IWS1 ACTB TOX4 CPSF1 STRBP TOMM40 SF3B6 SACS CDC27 BCAS2 DHX15 RBP2 HNRNPC SMARCB1 ORC6 PA2G4 NSUN5 PWP2 LACTB RBMX PUM3 UPF1 EIF3L TRA2B SATB2 CBX3 PNO1 PGAM5 CREB1 WIZ RFC1 GTPBP4 RFTN1 NOP16 TBL2 INTS8 GPKOW HACD2 FCF1 RBM22 CPSF2 PPIG CHD1 EEF1G EIF2A PPP1CA MAX NOL8 FXR1 WDR82 CHAF1B TERF1 CDK9 SUDS3 WDR12 MORC3 SF3B1 RALB WDR55 MCM5 PHIP IKZF1 DDX41 RFX1 AVIL SNW1 AIMP1 PINX1 WDR5 SMNDC1 EIF3B RPL14 ABCF2 DHX36 INTS9 KIN HNRNPD ABT1 TRIP12 CPSF4 BUB3 PYM1 AURKB UTP11 POP4 ITIH2 IKZF3 BANP XAB2 MLEC DHX9 PQBP1 PHB2 NCBP3 ESS2 HACD3 KDM5A UHRF1 TBP DIDO1 CWC22 PRPF31 CCAR2 GAR1 MOCS3 PURB FEN1 PDIA3 AHCTF1 CHD5 RBBP4 TWF2 DDX54 MYEF2 RPS19BP1 POLDIP3 NOP14 ADNP XRCC1 IMP4 CTSV PLRG1 SS18 CELF1 KRI1 WDR3 SF3A3 PTBP3 SP2 DHX33 TRAPPC14 NAA40 EMG1 CDCA2 TPX2 RBM10 SP3 DHX30 CENPO CBX8 PWP1 FKBP3 POLR2C SYMPK PPIE MBD2 CCNL1 NACA SRRM1 ISY1 PPIL1 BAZ2A POLR1C NHP2 PRC1 MED1 GRWD1 PUF60 MYO1C ITGAM WDR89 ELAVL1 INO80 PARN NSUN2 DHX8 NMT1 DUS3L NCBP2 ABCD3 ZMAT2 FRG1 RBM3 PHF2 RPA2 PTBP1 CEBPZ MYO5A REXO4 MT-CO2 RBM45 EDC4 NOL7 TBL1X SND1 SRSF1 CUX1 PAX5 LBR RBM17 RRS1 LRWD1 UTP4 ATF7 MRTO4 SYK NUP42 MPHOSPH10 CROCC DDX10 TFEB KAT8 CTCF ABCF1 SETD2 TMA16 ZMAT3 THOC6 THOC3 DRG1 ING5 UBTF CBLL1 RNPS1 MYL6 MBNL1 HNRNPU MACF1 MRGBP UQCRC2 PARL TOE1 NSMCE3 FUBP1 APEX1 GNL3 RPF2 RRP1 TOP2A PDCD11 PYHIN1 NOC2L RIOX2 ESF1 NONO AATF DHX29 KDM1A MCM4 EHMT2 RFC5 PABPN1 PAF1 CAPZB H2AZ2 UQCRC1 NOL6 ORC5 MRE11 AKAP9 MAZ DEK BRD3 THOC7 MNT ARPC4 POLR2D HMGN2 KNOP1 RBBP5 SPIN1 PBRM1 SRSF2 SPEN GNAI2 NFKB2 PSPC1 ZNF22 GLYR1 CSNK2B RBM26 VDAC2 RBPJ ZNF48 LYN DDX21 CPSF7 LSM4 RACK1 KIF23 PURA TAF1 INTS10 SRSF5 LSM8 ARID2 G3BP2 ZMYM4 XPC RCC1 VDAC3 RBM15 RRP12 PPP1CB WDR75 PSIP1 YAF2 CCNK POLR2G NOLC1 ZFP28 SRSF6 SP1 SNRPD3 PSMD4 VPS72 BRD4 NVL ANAPC5 HELZ2 STAG2 CHD7 BRCC3 WDR46 PPIH RPN1 SAFB2 EIF3C SF3A1 SYF2 POLR2B ATRX SNIP1 GNAI3 BUD23 ADAR MTREX LAS1L BUD13 PSMD6 MYH14 TIAL1 DDX17 NUDT21 BRWD1 RPP38 HDAC1 VRK3 RCOR1 CASZ1 SMC5 DDX47 DDX3X RBM34 ORC1 BRD2 KDM2A AZIN2 VRK1 NUSAP1 MCM3 SRPK1 CSTF2 LSP1 CDC40 NOP10 AP2M1 WDR74 INTS7 CDC73 XRN2 BRD7 CDC5L DDX55 THOC1 RRP7A SMC4 SIN3A CELF2 PHC2 MTDH RBM4 ESCO2 RTRAF INTS11 PPP2R1A LMNB1 AIFM1 EIF3E HMGA1 EEF1D POLR1G RTCB H2AX NPM1 PCID2 EZH2 HCFC2 PPIL4 RFC3 NXF1 HCFC1 UTP18 NSD2 SMC2 CBX5 CDK12 POLR2A PARP1 KMT2D PPWD1 EIF3H TOP2B SURF6 NLE1 SREK1 ORC4 TINF2 MEAF6 PRPF19 TERF2 PPP1R3A SFPQ TSR1 TCF20 CENPC RMP64 KMT2A RAB35 SRSF4 ILF2 LIMA1 SRBD1 WDR76 PARP2 BRD8 RRAS2 CDC16 NUP50 FMR1 NOP9 STRN3 RPP40 POLR3C MBD1 RRP1B MSI2 MTCH2 TRAM1 CARF FANCI SSRP1 DAXX MATR3 MAK16 DDX56 PHF5A STAG1 SF3B5 SRSF3 SFXN1 GTF2I UTP20 NUMA1 DDX42 HELLS EEF1A1 NUP98 RRP8 CDYL LSM3 DDX1 KPNB1 EP400 SENP3 MAGOHB AQR COIL RCL1 KMT2B CHAF1A NOSIP RRBP1 CPSF3 CHERP KHSRP MCM6 SRRT SNRPA RALY DDX5 DIS3 DDX52 NEDD8 NIPBL RPF1 SUMO2 EIF3A HNRNPF MAU2 PABPC1 SMC1B ATAD2 RBM39 RBM14 RBM8A PCBP2 FUS ARPC2 FBXW11 CENPV CBX2 EEFSEC RIOX1 SIPA1 ZFR RBM25 SON SARNP FIZ1 SNRPD2 CHTOP TRAF3IP3 ALYREF EIF3G NOC3L SAFB MEN1 UTP23 HDAC2 U2AF1 CDK2 CTR9 THOC2 WDR43 SMC6
Column: 41467_2024_51166_MOESM10_ESM.xlsx-Fig_1-Unnamed_6

Genes (18): IL7R SASH1 SESN3 SV2B NRP1 MYO10 HLA-DQA2 HLA-DRA NCKAP1 CCR7 NPM2 HRK HLA-DQA1 IL27RA PDE4D CD93 MYO1D FRMD4B
Column: 41467_2024_51166_MOESM10_ESM.xlsx-Fig_S6-Unnamed_8

Paper: PMC11322606 (part 2 of 2)
